Paper: PMC12691114
Source: Rummagene, which extracts columns of genes from supplementary tables. Genes are given as human symbols even where the study used another organism, and not in the table's order.

Column: cancers-17-03851.nxml-Table_1-Gene_Symbol
Genes (7): CCND1, E2F1, EGFR, GUSB, NES, NOTCH1, TGFB1

Column: cancers-17-03851.nxml-Table_1-HGNC_ID
Genes (6): CCND1, E2F1, EGFR, GUSB, NOTCH1, TGFB1
